Paper: PMC7970180
Gene lists read by software from the paper's tables and supplementary files (Rummagene). Names were converted to human gene symbols, whatever the organism studied; row order is not kept.

Column: sj-xlsx-1-evb-10.1177_11769343211003079.xlsx-Sheet1-Unnamed_6
Caption: sj-xlsx-1-evb-10.1177_11769343211003079 – Supplemental material for The Functional Classification of ORF8 in SARS-CoV-2 Replication, Immune Evasion, and Viral Pathogenesis Inferred through Phylogenetic Profiling  Click here for additional data file
Genes (47): ADAM9 ADAMTS1 CHPF CHPF2 CISD3 COL6A1 DNMT1 EDEM3 EMC1 ERLEC1 ERO1B ERP44 FBXL12 FKBP10 FKBP7 FOXRED2 GDF15 GGH HS6ST2 HYOU1 IL17RA INHBE ITGB1 LOX MFGE8 NEU1 NGLY1 NPC2 NPTX1 OS9 PCSK6 PLAT PLD3 PLEKHF2 PLOD2 POFUT1 POGLUT2 POGLUT3 PUSL1 PVR SDF2 SIL1 SMOC1 STC2 TM2D3 TOR1A UGGT2

Column: sj-xlsx-1-evb-10.1177_11769343211003079.xlsx-Sheet1-Unnamed_27
Genes (6): EDEM1 GDF15 IL17RA INHBE OS9 S100B

Column: sj-xlsx-2-evb-10.1177_11769343211003079.xlsx-Table_S1-Supplementary_Table_2_RNA_expression_levels_of_ORF8_binding_partners_in_37_human_tissues
Caption: sj-xlsx-2-evb-10.1177_11769343211003079 – Supplemental material for The Functional Classification of ORF8 in SARS-CoV-2 Replication, Immune Evasion, and Viral Pathogenesis Inferred through Phylogenetic Profiling  Click here for additional data file
Genes (45): ADAM9 ADAMTS1 CHPF CHPF2 CISD3 COL6A1 DNMT1 EDEM3 EMC1 ERLEC1 ERO1B ERP44 FBXL12 FKBP10 FKBP7 FOXRED2 GDF15 GGH HS6ST2 HYOU1 IL17RA INHBE ITGB1 LOX MFGE8 NEU1 NGLY1 NPC2 NPTX1 OS9 PCSK6 PLAT PLD3 PLEKHF2 PLOD2 POFUT1 PUSL1 PVR SDF2 SIL1 SMOC1 STC2 TM2D3 TOR1A UGGT2
